Paper: PMC9750818
Gene lists read by software from the paper's tables and supplementary files (Rummagene). Names were converted to human gene symbols, whatever the organism studied; row order is not kept.

Column: TCA-13-3441.pdf-4-a; TCA-13-3441.pdf-4-b; TCA-13-3441.pdf-4-c
Genes (11): ADGRA2, CDK12, ERBB2, FGFR1, NBN, PIK3CA, PREX2, PRKDC, PTK2, RUNX1T1, SPTA1
